Paper: PMC13536423
Source: Rummagene, which extracts columns of genes from supplementary tables. Genes are given as human symbols even where the study used another organism, and not in the table's order.

Column: v1.xml-Table_2-Upregulated_genes_n_26
Genes (15): ACKR3, CD14, CNNM1, IRS2, LY75, MECOM, MGAT3, NFE2, NOS1, PDGFD, PNCK, SLC40A1, SYT8, TRANK1, TRIM22

Column: v1.xml-Table_2-Unnamed_1
Genes (14): ADAMTS17, BEX1, CD74, CGAS, CIITA, CNKSR1, ERG, G0S2, PDZK1IP1, RPL12, RPP25, SAMD9L, SLC2A12, ST6GALNAC1

Column: v1.xml-Table_2-Unnamed_2
Genes (15): ADA2, ALDH1A1, CARD11, CFB, DHDH, EIF4EBP3, HPN, IFIT3, KYNU, NFIX, QPCT, SELENOP, SP140L, TNFAIP2, VIPR2

Column: v1.xml-Table_2-Unnamed_3
Genes (12): ANXA2R, APOL6, ATP12A, BIRC3, CCNB1IP1, DOC2B, FMO1, IFI27, LRMDA, SLC16A4, TRABD2B, UCN

Column: v1.xml-Table_2-Unnamed_4
Genes (12): ALOX5, CRLF1, FXYD6, GIPC2, IRAK3, ME3, NUP210, POLR1D, SAMD9, SLFN12, SLFN13, TAGAP

Column: jds-21-3-1499-s002.xlsx-upregulated-Unnamed_0
Genes (562): ABTB3, ACADL, ACCS, ACP6, ACSF2, ACSM1, ADAM11, ADAMTS13, ADAMTS17, ADAMTS19, ADGRA3, ADGRB1, ADGRL1, AGBL2, AJAP1, ALDH4A1, ALX3, AMH, ANAPC4, ANKRD6, AP3B2, ARK2C, AS3MT, ATP12A, ATP2A1, ATP2C2, ATP9A, AVIL, B4GALNT4, BAMBI, BCL11A, BEX1, BEX2, BEX4, BMP7, BNC2, BPIFB2, BPIFB4, BTBD16, C14orf132, C17orf113, C19orf81, C1QTNF12, C22orf15, C2CD4D, C2orf66, C2orf72, CA11, CA14, CABLES1, CABS1, CACNB4, CADM4, CALN1, CAMK1G, CAPN8, CAPS2, CASKIN1, CATSPER2, CAVIN4, CCDC148, CCDC28A, CCDC33, CCDC34, CCDC92B, CCER2, CCNB1IP1, CCNO, CD164L2, CDKL2, CENPS-CORT, CERS1, CES3, CFAP144, CFAP210, CFAP36, CFAP68, CFAP70, CFAP96, CGB7, CHI3L1, CHRNA5, CHRNB2, CIMAP3, CITED1, CLBA1, CLEC4F, CLSTN1, CLUL1, CLXN, CNNM1, COL19A1, COL4A5, COL4A6, COMMD6, CORT, CRLF1, CRYBB3, CRYM, CTAGE8, CTXN2, CXADR, CXCL3, CYP2D7, CYP2W1, DAB1, DACT2, DDX25, DHDH, DHRS3, DIPK1C, DLK2, DLX3, DLX4, DLX5, DMRT3, DNAI7, DNER, DOC2A, DPP10, DPP6, DRC11, DRC3, DSCAML1, DUSP6, DYNLRB2, DYNLT2B, ECHDC2, EFCAB6, EFNA2, EFNA5, EFNB3, EIF3CL, EIF3M, EIF4EBP3, ELAPOR1, EPHA6, EPHA7, EQTN, ERBB4, ETV1, ETV4, ETV5, EXOSC7, F12, FAAH, FAHD2B, FAM117B, FAM153A, FAM162A, FAM227A, FAM241B, FANCL, FBL, FBN3, FBXO15, FER1L5, FGF14, FGFR2, FLRT2, FMC1, FMC1-LUC7L2, FOXI3, FOXP1, FRA10AC1, FREM2, FTCD, FXYD6, GAL3ST3, GAR1, GARIN5A, GCAT, GCGR, GCNT2, GCNT3, GLI1, GMPR, GNAZ, GNMT, GPC4, GPR143, GPR63, GPRIN2, GPT, GRIA1, GRIP2, GSTO2, GUCY2D, H1-4, HDAC11, HDDC2, HGFAC, HMGA2, HMGN3, HOOK2, HOXC13, HPN, HSD17B2, HSD17B3, ICA1L, IER3, IFNE, IGSF9, INHA, INSYN2B, IQCN, IQGAP2, IRS2, IRX1, IRX2, ISYNA1, ITGA2B, IZUMO4, KCNA6, KCNC1, KCND2, KCNF1, KCNH8, KCNJ1, KCNJ14, KCNK13, KIF5A, KIF5C, KLHL31, KLHL42, KRT32, KRT75, KRTCAP3, KSR2, L3MBTL1, LARGE2, LEMD1, LGALS9B, LHX2, LMO1, LOC105370092, LOC105374355, LOC105375116, LOC107987478, LOC107987479, LOC124900217, LOC124900631, LOC124900868, LOC124902693, LOC124903698, LOC124904077, LOC124904411, LOC124905403, LOC124905408, LOC730098, LOXL4, LPIN3, LPO, LRAT, LRRC61, LRRC75B, LRRIQ1, LUZP2, LYG2, MANSC4, MAP2, MAPK15, MAPK4, MAPK8IP1, MAPK8IP2, MARCKSL1, MC3R, MDFI, MED12L, MEI4, METTL27, MEX3A, MIMS2, MIPEP, MKS1, MLXIPL, MOK, MOSPD1, MPPED1, MSI1, MST1, MSX2, MT1F, MYBPH, MYEF2, MYL6B, MYOZ1, NACA, NACAD, NAP1L1, NAP1L2, NAT14, NAV2, NDUFS5, NELL2, NFIA, NFIX, NGFR, NKPD1, NKX2-3, NME9, NOS1, NOVA1, NOXA1, NPPC, NPTX2, NPW, NR6A1, NRXN1, NTF4, NWD1, NXPH3, NYAP1, OBSCN, OCA2, OGDHL, OLIG3, OPRK1, OSBPL6, OTX1, OVCH1, OVOL2, PACRG, PADI3, PAFAH1B3, PAQR6, PAQR7, PBX1, PBX3, PCNX2, PCSK1N, PCSK4, PERM1, PGCKA1, PHIP, PHLDA1, PHYHD1, PINLYP, PIP5KL1, PIWIL2, PJVK, PLA2G12A, PLEKHH1, PLIN4, PLPP2, PLXNB1, PNCK, POLB, POLR1D, PPIL6, PPM1J, PRG2, PRKAA2, PRKCZ, PROM1, PRPF40B, PRR36, PTHLH, PTPN3, PTPRS, PTPRZ1, PYROXD2, RACK1, RAD9A, RAMP1, RBFOX3, RBM11, RBM46, REC8, REEP2, REPS2, RGS12, RGS7, RHBDL1, RIBC1, RIC3, RND2, RNF182, RNF43, RNF8, RPAIN, RPL10A, RPL11, RPL12, RPL13A, RPL14, RPL17, RPL18, RPL22, RPL23, RPL24, RPL26, RPL29, RPL3, RPL30, RPL31, RPL32, RPL34, RPL35A, RPL36, RPL36A, RPL37, RPL37A, RPL39, RPL5, RPL6, RPL7, RPL9, RPLP0, RPLP1, RPS10, RPS11, RPS12, RPS13, RPS14, RPS15A, RPS17, RPS18, RPS19, RPS2, RPS20, RPS21, RPS24, RPS25, RPS27, RPS27A, RPS3A, RPS4X, RPS6, RPS6KA6, RPS7, RPS8, RSPH10B2, RUNDC3A, RUNX1, SALL2, SALL4, SAXO2, SAXO5, SBK1, SCNN1D, SCRG1, SEMA3E, SEMA4G, SERGEF, SERPIND1, SEZ6L, SHB, SHH, SLC22A17, SLC25A29, SLC27A6, SLC2A12, SLC4A11, SLC4A3, SLC52A1, SLC5A9, SLC6A11, SLC6A15, SLC6A8, SLC7A8, SLC8A2, SLITRK5, SLN, SLX4IP, SMIM39, SNORC, SNRPE, SOX11, SOX9, SPACA9, SPEG, SPINK6, SPIRE2, SPMIP5, SPMIP8, SPRED1, SPRY2, SPSB4, SRCIN1, SRD5A2, ST6GAL2, STAR, STK33, STOX1, STRC, STX1B, SUCO, SULT4A1, SYT8, TBX5, TCF7, TCTN2, TEKT2, TENM1, TESMIN, TGIF1, TGIF2, THYN1, TIAM1, TLE2, TLE6, TMEM38A, TMEM41B, TMEM81, TMEM9, TMEM91, TMSB15B, TMTC1, TNNI3, TNNT1, TP73, TRABD2B, TRIM17, TRIT1, TRNP1, TRPV6, TSGA10, TSNARE1, TSPOAP1, TSTD1, TULP1, UCN, UNC13C, UNC80, UQCC6, USP44, VIPR2, VSIG1, VWA2, VWCE, WDPCP, WDR6, WDR93, WFIKKN1, WIPF3, WNT3A, WNT6, WNT7A, YBEY, YJEFN3, ZBED2, ZBTB8B, ZC4H2, ZCWPW1, ZFR2, ZGLP1, ZIC1, ZNF121, ZNF141, ZNF286A, ZNF334, ZNF385C, ZNF428, ZNF483, ZNF556, ZNF667, ZNF677, ZNF703, ZNF704, ZNF846, ZNRF3

Column: jds-21-3-1499-s002.xlsx-downregulated-Unnamed_0
Genes (1322): A2M, ABCB1, ABCC9, ABCF2-H2BK1, ABHD15, ABI3, ABLIM2, ACAN, ACAP1, ACE, ACKR1, ACKR3, ACSL5, ACSS3, ACVRL1, ADA2, ADAM12, ADAM15, ADAM9, ADAMDEC1, ADAMTS12, ADAMTS14, ADAMTS2, ADAMTS4, ADAMTS6, ADAMTS7, ADAMTSL1, ADCY3, ADCY4, ADCY6, ADCY9, ADCYAP1, ADCYAP1R1, ADGRA2, ADGRE2, ADGRF5, ADGRG5, ADGRL4, AEBP1, AFAP1L1, AFF2, AGA, AGTR1, AIF1L, AIM2, AK5, AKAP13, AKNA, ALDH1A1, ALDH1L2, ALOX5, ALPK3, ALPL, AMPD1, ANGPT4, ANGPTL6, ANKRD33B, ANKRD55, ANKS1A, ANO2, ANXA2R, ANXA5, AOC3, APBB1IP, APLN, APLNR, APLP1, APOBEC3A_B, APOC1, APOL4, APOL6, AQP9, ARFGAP3, ARHGAP15, ARHGAP28, ARHGAP29, ARHGAP31, ARHGAP45, ARHGAP9, ARHGDIB, ARHGEF15, ARHGEF6, ARPP21, ARRB1, ARSB, ASB9, ASGR2, ATF6, ATP11A, ATP1A2, ATP2A3, ATP8A1, ATP8B1, ATP8B4, AVPR1A, AVPR2, B2M, B3GNT2, BANK1, BARX1, BATF, BCHE, BCL6B, BGN, BHLHA15, BIN1, BIN2, BIRC3, BLK, BLTP2, BMP6, BMX, BTD, BTK, BTLA, C11orf21, C11orf24, C16orf54, C19orf38, C1QC, C1QTNF6, C1R, C1S, C1orf115, C2, C20orf202, C2CD3, C3AR1, C4A, CACNA1C, CACNA1G, CACNA2D3, CADM3, CADPS, CALCRL, CALHM2, CALU, CAMKK2, CAPN11, CAPZB, CARD11, CARD6, CASP10, CASQ2, CAV1, CAVIN2, CAVIN3, CBLN2, CCDC102B, CCDC158, CCDC178, CCDC3, CCDC69, CCDC80, CCDC85A, CCL13, CCL14, CCL18, CCL21, CCL22, CCL23, CCL4L1, CCL5, CCM2L, CCN5, CCR1, CCR2, CCR4, CCR5, CCR6, CCR7, CCRL2, CD14, CD163, CD163L1, CD180, CD19, CD1B, CD1C, CD1D, CD1E, CD2, CD200R1, CD209, CD22, CD247, CD248, CD27, CD28, CD300C, CD300E, CD302, CD33, CD34, CD37, CD38, CD3D, CD3E, CD4, CD48, CD5, CD52, CD53, CD6, CD68, CD74, CD79A, CD79B, CD84, CD86, CD8A, CD8B, CD93, CD99, CD99L2, CDC42EP2, CDH13, CDH5, CDK14, CDK15, CDR2L, CEACAM21, CERCAM, CFB, CGAS, CHI3L2, CHIT1, CHN1, CHRDL2, CHRNA1, CHST1, CHST2, CHST6, CIBAR2, CIITA, CILP, CILP2, CIROZ, CLDN5, CLEC10A, CLEC14A, CLEC17A, CLEC3B, CLEC4E, CLEC4G, CLEC5A, CLECL1, CLIC2, CLINT1, CLNK, CLSTN2, CMA1, CMKLR1, CMTM7, CNKSR1, COCH, COL11A1, COL12A1, COL13A1, COL14A1, COL15A1, COL16A1, COL1A1, COL1A2, COL21A1, COL3A1, COL4A1, COL4A2, COL5A1, COL5A2, COL5A3, COL6A1, COL6A2, COPA, COPB2, COPG1, COPZ2, CORO1A, CORO1C, CORO6, COTL1, COX4I2, CPA3, CPM, CPNE2, CPPED1, CPQ, CPS1, CPVL, CPXM2, CPZ, CRACR2A, CRACR2B, CREB3L1, CREB3L2, CRISPLD2, CRYBG3, CSF1R, CSF2RA, CSF2RB, CSGALNACT1, CST7, CTLA4, CTSG, CTSH, CTSK, CTSS, CTSW, CUBN, CXCL12, CXCL13, CXCR3, CXCR5, CXCR6, CYB5R3, CYBB, CYP19A1, CYP26B1, CYP7B1, CYSLTR1, CYTH4, CYTIP, DAB2, DACH1, DAP, DAZL, DCC, DENND1C, DENND2A, DENND3, DEPP1, DERL3, DES, DHH, DIAPH1, DIPK1A, DIPK2B, DLL4, DMP1, DNAJB5, DOC2B, DOCK10, DOCK11, DOCK2, DOCK9, DOK1, DOK2, DPP4, DPYD, DSEL, DTHD1, DYSF, EBF2, ECE1, ECRG4, ECSCR, EDN1, EFCAB14, EFEMP1, EFR3A, EGFL6, EGFL7, EGFLAM, EHD3, EHD4, ELMO1, ELOVL2, ELOVL7, EMB, EML1, ENG, ENPEP, ENPP3, ENTPD1, EPAS1, EPHB2, ERC1, ERG, ERLEC1, ERMN, ESAM, ETS1, EVI2A, EVI2B, EXOC2, EYA4, F13A1, FAM107A, FAM110D, FAM124B, FAM162B, FAM240A, FAM241A, FAM78A, FARP1, FBLN2, FBLN5, FBN1, FBP1, FCER1A, FCER1G, FCER2, FCGR2A, FCGR2B, FCGR2C, FCGR3B, FCHO1, FCMR, FCN1, FCRL1, FCRL2, FCRL3, FCRL5, FER1L6, FERMT3, FES, FEZ1, FGD2, FGFR3, FGR, FHL5, FICD, FILIP1, FKBP11, FKBP14, FLI1, FLT1, FLT3, FLT4, FMNL1, FMNL3, FMO1, FMO3, FMO4, FMOD, FOLR2, FOXP3, FPR2, FPR3, FRMD1, FRMD3, FTL, FUCA2, FUT7, FZD4, G0S2, GALK1, GALNT4, GALNT7, GAPT, GATA2, GATA3, GATA6, GBP5, GDF7, GFI1, GFRA3, GGT5, GGTA1, GHR, GIMAP1, GIMAP1-GIMAP5, GIMAP2, GIMAP4, GIMAP5, GIMAP6, GIMAP7, GIMAP8, GIPC2, GJA4, GJA5, GJC1, GLDN, GLIS1, GLRA3, GLRX, GMPPB, GNA12, GNA14, GNG11, GNS, GOLGA5, GORASP2, GPER1, GPIHBP1, GPM6A, GPR132, GPR141, GPR146, GPR160, GPR17, GPR174, GPR18, GPR183, GPR20, GPR34, GPR4, GPR55, GPR65, GPSM3, GPX8, GRAP, GRAP2, GREM1, GRID1, GRIK1, GRK5, GSTM5, GTSF1, GUCY1A2, GUCY1B1, GYPC, GZMA, GZMK, GZMM, HAPLN1, HAPLN3, HAVCR2, HBA1, HBA2, HBB, HCK, HCLS1, HCST, HDC, HDLBP, HECW2, HEG1, HERC1, HERPUD1, HHEX, HHIPL1, HIC1, HID1, HIGD1B, HK3, HLA-B, HLA-C, HLA-DMA, HLA-DMB, HLA-DOB, HLA-DPA1, HLA-DPB1, HLA-DQA1, HLA-DQA2, HLA-DQB1, HLA-DRA, HLA-DRB1, HLA-E, HLA-F, HMCN1, HMOX1, HOXB2, HOXB4, HOXD3, HOXD4, HOXD8, HPGDS, HRC, HRH1, HS3ST2, HSD11B1, HSD17B14, HSH2D, HSPA12A, HSPA12B, HSPA8, HSPG2, HTR3A, HYAL2, HYOU1, ICAM1, ICAM2, ICOS, IDH2, IFI27, IFI30, IFI44L, IFIT3, IFNAR2, IFNGR1, IGDCC4, IGF1, IGF2, IGFBP4, IGFBP7, IGLL1, IGLL5, IGSF10, IGSF11, IGSF6, IKZF1, IKZF3, IL10, IL10RA, IL12RB1, IL2RG, IL34, IL3RA, IL4I1, IL5RA, IL7R, INSC, INSYN2A, IRAG1, IRAG2, IRAK3, IRF4, ISG20, ITGA11, ITGA4, ITGA5, ITGA8, ITGAD, ITGAL, ITGAM, ITGAX, ITGB2, ITGB3, ITK, ITPRID2, ITSN2, JAK1, JAKMIP2, JAM2, JAML, JCHAIN, JSRP1, KANK2, KANK3, KCNA1, KCNA2, KCNA3, KCNAB1, KCNAB2, KCNB1, KCNE4, KCNH2, KCNJ11, KCNJ8, KCNN3, KCNQ3, KCTD10, KCTD20, KCTD21, KDELR3, KDR, KIAA0040, KIAA0513, KIF16B, KIF17, KIF19, KIF21B, KIF25, KIF26B, KIT, KL, KLF11, KLF13, KLF2, KLHL20, KLHL5, KLHL6, KLRB1, KLRC4-KLRK1, KLRK1, KMO, KYNU, LAIR1, LAMA2, LAMA4, LAMB2, LAMC1, LAP3, LAX1, LCK, LCN1, LCN10, LCN6, LCP1, LCP2, LCTL, LDB2, LDLRAD2, LDLRAD4, LGI2, LGI4, LGMN, LGR5, LHFPL2, LHX6, LILRA1, LILRA2, LILRA4, LILRA6, LILRB2, LILRB4, LILRB5, LIN7A, LMOD1, LOC102723407, LOC102724971, LOC105371206, LOC122539214, LOC124903450, LOC124905558, LOX, LOXL2, LPL, LRFN5, LRMDA, LRP1, LRRC59, LRRC8C, LRRN3, LRRN4CL, LTB, LTF, LY75, LY86, LY9, LY96, LYL1, LYN, LYVE1, LYZ, MAGEH1, MAMDC2, MAN1A1, MAN1C1, MAP1B, MAP4K1, MARCHF1, MARCHF10, MARCHF2, MARCHF3, MARCO, MARS2, MC4R, MCAM, MCTP1, ME3, MECOM, MED8, MEF2C, MEI1, MFAP3, MFAP4, MFNG, MGAT2, MGAT3, MGLL, MME, MMP11, MMP19, MMP2, MMP23B, MMP25, MMRN1, MMRN2, MNDA, MPEG1, MRC1, MRGPRF, MRO, MS4A1, MS4A14, MS4A2, MS4A4A, MS4A6A, MS4A7, MSN, MSR1, MTHFD2, MTO1, MUC16, MX1, MYCBP2, MYCT1, MYH11, MYH9, MYL3, MYL9, MYO18A, MYO1D, MYO1E, MYO1F, MYO1G, MYO5A, MYO5C, MYO7A, MYOM3, MYOT, MYRIP, MZB1, NABP1, NAGA, NANOS1, NAT1, NBPF10, NBPF14, NCAM2, NCAPD3, NCEH1, NCF1, NCF2, NCF4, NCKAP1L, NCOA4, NDST1, NES, NEU1, NFATC2, NFE2, NHSL2, NID1, NID2, NKG7, NLRC3, NLRC5, NLRP7, NOMO1, NOMO3, NOS3, NOSTRIN, NOTCH4, NPC1, NPY, NR5A2, NRGN, NRIP2, NRN1, NRP1, NRROS, NSF, NTRK2, NUCB2, NUP210, OAF, OAS3, OGN, OIT3, OLFML2A, OLFML2B, OR51E1, OSR1, OSR2, OSTF1, P2RX1, P2RX5, P2RY10, P2RY14, P2RY6, P2RY8, P3H1, P3H3, P3H4, P4HA3, PACSIN1, PALLD, PALM2AKAP2, PAPPA2, PAPSS2, PARP1, PARP15, PAX9, PCDH12, PCDHGA9, PCDHGB6, PCDHGC3, PCOLCE, PCTP, PDCD1, PDE1B, PDE1C, PDE2A, PDE3B, PDE4DIP, PDGFD, PDGFRB, PDK4, PDLIM2, PDXDC1, PDZK1IP1, PEA15, PEAR1, PECAM1, PEDS1-UBE2V1, PGF, PGLYRP2, PGM3, PGM5, PHACTR3, PHETA2, PIEZO2, PIK3AP1, PIK3C2B, PIK3CG, PIK3R5, PIK3R6, PIM2, PIP4K2A, PKN3, PLA2G2D, PLAC8, PLAC9, PLBD1, PLCB2, PLCG2, PLCL1, PLCL2, PLCXD3, PLEK, PLEKHA6, PLEKHO2, PLEKHS1, PLN, PLPP1, PLPPR4, PLSCR1, PLVAP, PLXNC1, PLXND1, PODN, PODXL, POSTN, POU2AF1, PPARG, PPIC, PPP1R16B, PPP1R3G, PRCP, PRDM1, PRDM16, PRDX4, PRELP, PREX1, PREX2, PRF1, PRKCB, PRKCH, PRMT2IP, PRND, PRPH2, PRSS23, PRSS35, PSAP, PTGDS, PTGER3, PTGIR, PTGS1, PTP4A3, PTPN5, PTPN7, PTPRB, PTPRC, PTPRCAP, PTPRM, PTPRO, PTX3, PYCR1, PYHIN1, QPCT, QTMAN, RAB33A, RAB3C, RAB3IL1, RAB5C, RAC2, RALB, RAMP2, RAMP3, RAPGEF1, RAPGEF2, RASAL3, RASGRP2, RASGRP3, RASGRP4, RASIP1, RASL11A, RASL12, RASSF2, RASSF3, RASSF4, RBP5, RBPMS2, RCAN2, RCN3, RCSD1, RECQL, REM1, RERGL, RESF1, RET, RFTN2, RGL4, RGPD2, RGS13, RGS18, RGS19, RGS3, RGS5, RHEX, RHOBTB1, RHOF, RHOH, RHOJ, RIC8B, RIMBP3C, RIOX2, RIPOR3, RNASE1, RNF112, RNF125, RNF213, ROBO4, RPP25, RPS6KA2, RRAD, RSU1, RUBCNL, RUNDC3B, S1PR1, SAMD3, SAMD9, SAMD9L, SAMHD1, SAMSN1, SAR1B, SASH3, SCAMP2, SCARF1, SCARF2, SCIMP, SCIN, SCML4, SCN7A, SEC11C, SEC14L1, SEC23B, SEC24A, SEC24D, SECTM1, SEL1L, SEL1L3, SELE, SELENOP, SELP, SELPLG, SEMA3G, SEPTIN11, SEPTIN8, SERPINA5, SERPINB9, SERPINH1, SFMBT2, SGCD, SGCE, SGCG, SH2B3, SH2D1A, SH2D3C, SH3BGRL2, SH3KBP1, SH3PXD2A, SH3PXD2B, SHANK3, SHE, SIDT1, SIGLEC12, SIGLEC14, SIGLEC5, SIGLEC9, SIRPG, SIT1, SIX2, SIX6, SKAP1, SKAP2, SLA, SLA2, SLAMF1, SLAMF6, SLAMF7, SLAMF8, SLC14A1, SLC16A4, SLC17A5, SLC17A9, SLC18A2, SLC23A1, SLC2A10, SLC31A1, SLC35E4, SLC35F4, SLC36A1, SLC40A1, SLC43A1, SLC43A2, SLC52A3, SLC5A4, SLC6A9, SLC7A6, SLC7A7, SLC9A9, SLCO1C1, SLCO2A1, SLCO2B1, SLFN12, SLFN13, SLITRK6, SMOC2, SMPD3, SMTNL2, SNAP25, SNTB2, SNX20, SNX25, SNX29, SNX8, SOWAHD, SOX13, SOX17, SOX18, SP140, SP140L, SP9, SPAG4, SPARC, SPATS2L, SPCS3, SPI1, SPIB, SPN, SPOCK2, SPTAN1, SPTLC3, SQOR, SRGAP2, SRGAP2B, SRGN, SRPRA, SSC5D, SSH2, SSUH2, ST3GAL2, ST6GALNAC1, STAP1, STARD8, STARD9, STBD1, STC2, STEAP1B, STEAP4, STIM1, STK17B, STK32B, STK4, STUM, SULT1C2, SUSD2, SUSD3, SYNE1, SYNE3, SYNPO2, SYT11, SYT2, TACC1, TACR1, TACSTD2, TAGAP, TAL1, TAMALIN, TAP2, TARP, TAS1R3, TBC1D1, TBC1D10C, TBC1D2B, TBX21, TBXAS1, TCL1A, TCN2, TDO2, TEK, TENT5C, TESC, TESPA1, TFAP2B, TFEC, TFF3, TGFBI, TGFBR2, TGM2, TGOLN2, THEMIS, THEMIS2, THRB, THSD7A, THY1, TIE1, TIFAB, TIGIT, TIMD4, TIMP4, TJP1, TLL1, TLN1, TLR10, TLR4, TLR7, TLR8, TM4SF18, TM6SF1, TMC8, TMED7-TICAM2, TMEM132E, TMEM140, TMEM150B, TMEM156, TMEM171, TMEM200C, TMEM255B, TMEM26, TMEM273, TMEM39A, TMEM59, TNFAIP2, TNFRSF10D, TNFRSF13B, TNFRSF13C, TNFRSF17, TNFRSF1B, TNFRSF4, TNFRSF8, TNFSF12, TNFSF8, TNMD, TNN, TNS3, TNXB, TOGARAM2, TOR4A, TPD52-MRPS28, TPSAB1, TPSB2, TPSD1, TRABD2A, TRAF3IP3, TRAK2, TRAM2, TRANK1, TRAPPC10, TRAT1, TRIM22, TRPA1, TRPC6, TSHR, TSKS, TSPAN12, TSPAN13, TSPAN2, TSPAN32, TTC39B, TTF2, TTN, TUBA1B, TWIST2, TXNDC5, TXNIP, TYROBP, UBA7, UBASH3A, UBD, UBE2J1, UCP2, USHBP1, USP18, UTS2, UTS2R, UVRAG, VASN, VAT1L, VAV1, VCAM1, VCAN, VEGFC, VEGFD, VGLL3, VIM, VNN2, VPREB3, VSIG4, VWF, WAS, WDFY4, WFDC1, WNT2, WNT9B, WWC2, XBP1, XCL1, XPNPEP2, ZAP70, ZBED6, ZBP1, ZBTB32, ZBTB47, ZC3H12D, ZC3H14, ZCCHC24, ZEB2, ZFAT, ZNF101, ZNF215, ZNF366, ZNF385D, ZNF467, ZNF469, ZNF804A, ZNF831, ZNFX1

Column: jds-21-3-1499-s003.xlsx-upregulated-Unnamed_0
Genes (323): AARD, ABCA3, ACP3, ACP7, ACTG2, ADAM19, ADAMTS17, ADAMTS2, AK5, AKAP12, ALDH3B2, ANGPTL4, AOC2, APCDD1, APOD, AQP5, ARC, ARHGAP27, ARHGAP44, ARL4C, ARPIN-AP3S2, ASIC3, ATP12A, ATP6V1C2, AXIN2, AZGP1, BAIAP2L2, BEX1, BMERB1, BMP6, C1QL1, C6orf15, CA12, CALML5, CAMK2N1, CARD18, CCNB1IP1, CD248, CD44, CD52, CD79A, CDSN, CGN, CHAC1, CHD5, CHST2, CLEC11A, CNFN, CNNM1, CNNM2, CNTN3, COL11A1, COL18A1, COL1A1, COL1A2, COL3A1, COL5A1, COL5A3, COL6A1, COL6A2, COL6A3, COL9A3, COLEC12, CPT1A, CRCT1, CRLF1, CRTAP, CRYAB, CSF2RA, CSF3R, CTSV, CYP1A1, CYP4F22, CYRIA, DCHS2, DEGS2, DENND2A, DEPP1, DHDH, DKK4, DLG4, DNASE1L2, DUSP4, DUSP5, EDN2, EEF1A2, EEIG1, EFNA3, EGR3, EHD3, EIF4EBP3, EMILIN1, EOMES, F2R, FAM131B, FAM180A, FAM222A, FAM25A, FAM43A, FAM89B, FBXL16, FGD2, FGD5, FKBP10, FLG, FLNC, FLVCR2, FMOD, FN1, FOSB, FRMD8, FST, FTL, FXYD6, GAB2, GABRP, GAD1, GADD45B, GAL3ST1, GALNT15, GAS7, GDF5, GGT5, GJA5, GOLGA7B, GPAT3, GPM6B, GREM1, GSDMA, GUCY1A1, GUCY1B1, HBA2, HBB, HOXA1, HOXC4, HP, HPN, HR, HS3ST2, HS3ST6, ICAM5, IGBP1, IGFBP5, IGFN1, IL33R, IL36RN, IL6, IMPDH2, INSC, IRS2, IRX4, ISG20, ISL1, KIAA1755, KIF17, KIF26A, KLK14, KLK4, KLK5, KLRG2, KPNA7, KPRP, KRT15, KRT23, KRT34, KRT81, KRT83, KRT86, KRTAP1-5, LCE1D, LCE1E, LCE1F, LCE3D, LCE3E, LGALS3, LIPK, LRAT, LRIG1, LRRN2, LTB, LY6G6C, MAP3K14, MARCO, MEIS3, MEOX1, MFAP5, MMP1, MNMIP1, MPST, MUC16, NEURL1, NFATC2, NFIX, NFKBIL1, NGF, NKD1, NOA1, NOS1, NRG2, NT5DC3, NT5M, NTN1, OLAH, OSR1, OSR2, P2RX2, PACSIN1, PADI2, PCDHA10, PDK4, PHF1, PI3, PIK3R5, PITPNC1, PKD1L2, PKIB, PLA2G2F, PLA2G4B, PLA2G4D, PLEKHM1, PNCK, PNLIPRP3, POLR1D, PPBP, PPIAP59, PPP1R15A, PRPSAP1, PRSS27, PRSS3, PRSS36, PSG1, PSG5, PTGS1, PTPN5, PTX3, QRICH2, RAB3B, RAC3, RASA4B, RCN3, RGL3, RHOBTB2, RNF39, RORC, RPL12, RPL4, RPS6KA2, RPUSD4, RUBCNL, S1PR3, SBSN, SCNN1B, SDCBP2, SDR9C7, SEMA7A, SEPTIN3, SETBP1, SFMBT2, SFRP1, SIGLEC15, SIPA1L2, SLC10A6, SLC12A7, SLC15A1, SLC25A25, SLC25A45, SLC2A12, SLC34A2, SLC5A1, SLC67A1, SLC6A20, SLCO4A1, SLIT3, SLPI, SMOC1, SMPD3, SNCB, SPINK7, SPNS2, SPRED2, SPRY1, SPRY4, SSH1, ST6GALNAC5, SUSD2, SVEP1, SYT8, TAS1R3, TBX3, TCP11L2, TGM2, TGM5, THBS2, THRB, THY1, TIMP3, TLR4, TMEM40, TMEM59L, TMEM86A, TMT1B, TNNI2, TNNT2, TNXB, TRABD2B, TRIB1, TRPV3, TRPV4, TTC9, UCN, UGT8, UPK1A, UPK3BL1, USP2, VCAM1, VIPR2, WFDC12, WFDC5, WNK4, ZNF385D, ZNF581, ZPLD1, ZYX

Column: jds-21-3-1499-s003.xlsx-downregulated-Unnamed_0
Genes (259): A4GALT, ABCA7, ACE2, ACKR3, ADA2, ADAM28, ADGRV1, AGAP9, ALDH1A1, ALOX5, ALOX5AP, AMTN, ANKRD65, ANKUB1, ANXA2R, ANXA8L1, APOL1, APOL6, ARSI, ASS1, BASP1, BCAT1, BCL2L15, BIK, BIRC3, BNC1, C19orf33, CARD11, CBFA2T3, CCL28, CD14, CD177, CD74, CDC50B, CDKL1, CEP112, CFB, CGAS, CHMP4C, CIITA, CLDN23, CLIC6, CLOCK, CMKLR2, CMPK2, CNKSR1, COL27A1, COL8A2, CP, CPAP, CXCL1, CXCL6, DAPL1, DDX60, DEFB4A, DLG1, DNALI1, DOC2B, DST, EDIL3, EEIG2, EID1, ELL3, EPB41L3, EPPK1, EPSTI1, ERG, ERVMER34-1, ESCO2, ESR1, FADS2, FAM169A, FAM3B, FAR1, FMO1, FPGT, FRK, FSD1L, FUT4, G0S2, GALNT12, GATD3, GGACT, GGT1, GIPC2, GJA1, GJB6, GMFB, GOLGA8A, GPR150, GPR39, GPR68, GSDMC, GUCY2C, HERC6, HMGCS1, HS6ST2, ICAM4, IFI27, IFI44, IFIT3, IKBKE, IL17C, IL1R1, IL20RA, IL31RA, IL33, IL36G, IQGAP2, IRAK3, ISG15, JHY, KALRN, KIF21A, KIF6, KITLG, KRT13, KRT7, KYNU, L3MBTL4, LAMP3, LIAT1, LNX1, LOC105375112, LOC124902107, LOC124905331, LRMDA, LRRK2, LY75, LYLDT1, LYNX1, LYPD2, LYPD6, LYSMD2, M1AP, MAFB, MAPK10, MARK1, MATCAP2, MCHR1, MDFIC, MDGA1, ME1, ME3, MECOM, MGAM, MGAT3, MMP28, MPPED2, MRAP2, MUC1, MUC4, MX2, NALF2, NFE2, NINL, NLRP2, NME5, NMI, NNAT, NPL, NPNT, NRG4, NRIP1, NUP210, OAS2, P2RY1, P2RY2, PAK3, PAPLN, PARP14, PCDHGB4, PCSK9, PDGFD, PDZK1IP1, PGBD5, PGCKA1, PGGHG, PHF11, PHTF1, PKIA, PLAGL1, POU5F1, PPM1L, PRICKLE2, PTGES, PTPN20, PTPN22, PTPRD, QPCT, RAB27A, RASGEF1A, RGS2, RHOBTB3, RIPK3, RNLS, RPP25, S100A8, SAA1, SAA2, SAA4, SAMD9, SAMD9L, SCOC, SDR16C5, SELENOP, SERPING1, SGK3, SH2D1B, SLC16A4, SLC1A4, SLC25A18, SLC26A2, SLC26A9, SLC40A1, SLC44A4, SLC6A14, SLFN12, SLFN13, SLURP2, SNX4, SP140L, SPRR2F, SQLE, ST6GALNAC1, STARD4, STS, SULT1B1, TAGAP, TDRD9, TICAM2, TLE4, TLR6, TMED7, TMEM150C, TMEM92, TMPRSS11A, TMT1A, TNFAIP2, TNFRSF10C, TNFSF10, TNFSF11, TPK1, TRANK1, TRIM22, TRIM6, TRIM6-TRIM34, TRPV6, UBXN10, ULBP2, UNC13D, VMO1, WNT5A, ZFAND4, ZFP42, ZNF154, ZNF587B, ZNF648, ZNG1A
